Paper: PMC5974221
Source: Rummagene, which extracts columns of genes from supplementary tables. Genes are given as human symbols even where the study used another organism, and not in the table's order.

Column: 41598_2018_25914_MOESM2_ESM.xlsx-S-Unnamed_4; 41598_2018_25914_MOESM2_ESM.xlsx-E1-Unnamed_4; 41598_2018_25914_MOESM2_ESM.xlsx-E2-Unnamed_4; 41598_2018_25914_MOESM2_ESM.xlsx-E2-Unnamed_6; 41598_2018_25914_MOESM2_ESM.xlsx-E3-Unnamed_4; and 3 more
Caption: Table S1
Genes (9): TAT, SFXN1, GLYAT, GGT1, DOCK11, GCA, TSHZ1, SERPINA1, FBN2

Column: 41598_2018_25914_MOESM2_ESM.xlsx-S-Unnamed_6
Caption: Table S1
Genes (10): GGT1, GCA, TSHZ1, DOCK11, TAT, SERPINA1, CGA, SFXN1, FBN2, GLYAT

Column: 41598_2018_25914_MOESM2_ESM.xlsx-E1-Unnamed_6
Caption: Table S1
Genes (8): DOCK11, SFXN1, GLYAT, GGT1, GCA, TAT, TSHZ1, FBN2

Column: 41598_2018_25914_MOESM2_ESM.xlsx-E1-Unnamed_8
Caption: Table S1
Genes (9): TAT, GGT1, GLYAT, GLS, FBN2, GCA, TSHZ1, DOCK11, SFXN1

Column: 41598_2018_25914_MOESM2_ESM.xlsx-E3-Unnamed_10
Caption: Table S1
Genes (10): TSHZ1, GLYAT, SERPINA1, TGM2, DOCK11, GLS, QPCT, FLVCR2, GGCT, GGT1

Column: 41598_2018_25914_MOESM2_ESM.xlsx-E3-Unnamed_12; 41598_2018_25914_MOESM2_ESM.xlsx-E3-Unnamed_14
Caption: Table S1
Genes (10): QPCT, DOCK11, FLVCR2, TGM2, GLS, GGT1, SERPINA1, UGT8, TSHZ1, GGCT
